Paper: PMC12356745 (part 2 of 8)
Source: Rummagene, which extracts columns of genes from supplementary tables. Genes are given as human symbols even where the study used another organism, and not in the table's order.

Column: 12015_2025_10896_MOESM2_ESM.pdf-69-AGFG1; 12015_2025_10896_MOESM2_ESM.pdf-518-ENSG00000173744
Genes (46): ALPG ALPI ALPP ARMC9 B3GNT7 C2orf72 CAB39 CCL20 CHRND CHRNG COPS7B DAW1 DIS3L2 DNER ECEL1 FBXO36 GPR55 HTR2B ITM2C NMUR1 NPPC NUCLEOLIN PDE6D PID1 PRSS56 PSMD1 PTMA SCYGR10 SCYGR2 SCYGR3 SCYGR4 SCYGR5 SCYGR6 SCYGR7 SCYGR8 SLC16A14 SLC19A3 SP100 SP110 SP140 SP140L SPATA3 SPHKAP TEX44 TIGD1 TRIP12

Column: 12015_2025_10896_MOESM2_ESM.pdf-70-EIF4E2; 12015_2025_10896_MOESM2_ESM.pdf-519-ENSG00000135930
Genes (45): ACKR3 AGAP1 ARL4C ASB18 ATG16L1 COL6A3 COPS8 DGKD DRC11 EFHD1 ERFE ESPNL GBX2 GIGYF2 HJURP ILKAP INPP5D KCNJ13 KLHL30 LRRFIP1 MLPH MROH2A NEU2 NGEF PRLH RAB17 RAMP1 RBM44 SAG SCLY SH3BP4 SNORC SPP2 TRPM8 UBE2F UGT1A1 UGT1A10 UGT1A3 UGT1A4 UGT1A5 UGT1A6 UGT1A7 UGT1A8 UGT1A9 USP40

Column: 12015_2025_10896_MOESM2_ESM.pdf-71-HES6; 12015_2025_10896_MOESM2_ESM.pdf-520-ENSG00000144485
Genes (46): AGXT ANKMY1 ANO7 AQP12A AQP12B ASB1 ATG4B BOK CAPN10 CHL1 CNTN4 CNTN6 COPS9 CROCC2 D2HGDH DTYMK DUSP28 FAM240C FARP2 GAL3ST2 GPC1 GPR35 HDAC4 HDLBP IFT54 IL5RA ING5 KIF1A MAB21L4 MTERF4 NDUFA10 NEU4 OR6B2 OR6B3 OTOS PASK PDCD1 PER2 PPP1R7 RNPEPL1 RTP5 SEPTIN2 SNED1 STK25 THAP4 TWIST2

Column: 12015_2025_10896_MOESM2_ESM.pdf-72-TRNT1; 12015_2025_10896_MOESM2_ESM.pdf-521-ENSG00000072756
Genes (44): ARL8B ARPC4 ARPC4-TTLL3 ATP2B2 BHLHE40 BRK1 BRPF1 CAMK1 CAV3 CIDEC CPNE9 CRBN CRELD1 EDEM1 EMC3 FANCD2 FANCD2OS GHRL GRM7 IL17RC IL17RE IRAK2 ITPR1 JAGN1 LHFPL4 LMCD1 LRRN1 MTMR14 OGG1 OXTR PRRT3 RAD18 RPUSD3 SEC13 SETD5 SETMAR SRGAP3 SSUH2 SUMF1 TADA3 TATDN2 THUMPD3 TTLL3 VHL

Column: 12015_2025_10896_MOESM2_ESM.pdf-73-SLC6A11; 12015_2025_10896_MOESM2_ESM.pdf-522-ENSG00000132164
Genes (43): ANKRD28 ATG7 BTD CAND2 CAPN7 CCDC174 CHCHD4 COLQ DPH3 EAF1 FAM194C FBLN2 FGD5 GALNT15 GRIP2 HACL1 HDAC11 HRH1 IQSEC1 LSM3 METTL6 MKRN2 MKRN2OS MRPS25 NR2C2 NUP210 OXNAD1 PPARG RAF1 RBSN RPL32 SH3BP5 SLC6A1 SLC6A6 SYN2 TAMM41 TIMP4 TMEM40 TMEM43 TSEN2 VGLL4 WNT7A XPC

Column: 12015_2025_10896_MOESM2_ESM.pdf-74-RFTN1; 12015_2025_10896_MOESM2_ESM.pdf-523-ENSG00000131378
Genes (46): AZI2 CCR4 CMC1 CMTM6 CMTM7 CMTM8 CNOT10 CRTAP DAZL DYNC1LI1 EFHB EOMES GADL1 GLB1 GPD1L KAT2B KCNH8 LRRC3B NEK10 NGLY1 NKIRAS1 NR1D2 OSBPL10 OXSM PLCL2 PP2D1 RAB5A RARB RBMS3 RPL15 SATB1 SGO1 SLC4A7 STT3B SUSD5 TBC1D5 TGFBR2 THRB TMPPE TOP2B TRIM71 UBE2E1 UBE2E2 ZCWPW2 ZNF385D ZNF860

Column: 12015_2025_10896_MOESM2_ESM.pdf-75-FBXL2; 12015_2025_10896_MOESM2_ESM.pdf-524-ENSG00000153558
Genes (45): ACAA1 ACVR2B ARPP21 CCR8 CLASP2 CSRNP1 CTDSPL CTNNB1 CX3CR1 DCLK3 DLEC1 EIF1B ENTPD3 EPM2AIP1 EXOG GOLGA4 GORASP1 ITGA9 LRRFIP2 MLH1 MOBP MYD88 MYRIP OXSR1 PDCD6IP PLCD1 RPL14 RPSA SCN10A SCN11A SCN5A SLC22A13 SLC22A14 SLC25A38 STAC TRANK1 TTC21A UBP1 VILL WDR48 XIRP1 XYLB ZNF619 ZNF620 ZNF621

Column: 12015_2025_10896_MOESM2_ESM.pdf-76-ULK4; 12015_2025_10896_MOESM2_ESM.pdf-525-ENSG00000168038
Genes (43): ABHD5 ACKR2 ANO10 CCDC13 CCK CDCP1 CLEC3B CYP8B1 EXOSC7 GASK1A HHATL HIGD1A KIAA1143 KIF15 KLHL40 KRABD1 LARS2 LIMD1 LYZL4 NKTR POMGNT2 SACM1L SEC22C SNRK SS18L2 TCAIM TGM4 TMEM158 TMEM42 TOPAZ1 TRAK1 VIPR1 ZBTB47 ZDHHC3 ZKSCAN7 ZNF197 ZNF35 ZNF445 ZNF501 ZNF502 ZNF660 ZNF662 ZNF852

Column: 12015_2025_10896_MOESM2_ESM.pdf-77-gene_ENSG000; 12015_2025_10896_MOESM2_ESM.pdf-526-ENSG00000279017
Genes (44): ALS2CL ATRIP CAMP CCDC12 CCDC51 CCR1 CCR2 CCR3 CCR5 CCR9 CCRL2 CDC25A CRIPTO CSPG5 CXCR6 DHX30 ELP6 FAM240A FBXW12 FYCO1 KIF9 KLHL18 LRRC2 LTF LZTFL1 MAP4 MYL3 NBEAL2 NME6 PLXNB1 PRSS50 PTH1R PTPN23 RTP3 SCAP SETD2 SLC6A20 SMARCC1 SPINK8 TMA7 TMIE TREX1 XCR1 ZNF589

Column: 12015_2025_10896_MOESM2_ESM.pdf-78-SHISA5; 12015_2025_10896_MOESM2_ESM.pdf-527-ENSG00000164054
Genes (44): AMIGO3 AMT APEH ARIH2 BSN C3orf62 CCDC71 CDHR4 CELSR3 CIMIP7 COL7A1 DAG1 DALRD3 GMPPB GPX1 IHO1 IMPDH2 INKA1 IP6K1 IP6K2 KLHDC8B LAMB2 MST1 NCKIPSD NDUFAF3 NICN1 P4HTM PFKFB4 PRKAR2A QARS1 QRICH1 RHOA RNF123 SLC25A20 SLC26A6 TCTA TMEM89 TRAIP UBA7 UCN2 UQCRC1 USP19 USP4 WDR6

Column: 12015_2025_10896_MOESM2_ESM.pdf-79-CAMKV; 12015_2025_10896_MOESM2_ESM.pdf-528-ENSG00000164076
Genes (44): ABHD14A ABHD14B C3orf18 CACNA2D2 CISH CYB561D2 DCAF1 DOCK3 GNAI2 GNAT1 GPR62 GRM2 HEMK1 HYAL1 HYAL2 HYAL3 IFRD2 IQCF1 IQCF2 IQCF3 IQCF5 IQCF6 LSMEM2 MANF MAPKAPK3 MON1A MST1R NAA80 NPRL2 PARP3 PCBP4 RAD54L2 RASSF1 RBM15B RBM5 RBM6 RRP9 SEMA3B SEMA3F SLC38A3 TEX264 TMEM115 TUSC2 ZMYND10

Column: 12015_2025_10896_MOESM2_ESM.pdf-80-ABHD14A-ACY
Genes (40): ACTR8 ACY1 ALAS1 BAP1 CACNA1D CACNA2D3 CHDH DCP1A DNAH1 DUSP7 GLT8D1 GLYCTK GNL3 IL17RB ITIH1 ITIH3 ITIH4 MUSTN1 NEK4 NISCH NT5DC2 PBRM1 PHF7 POC1A PPM1M PRKCD RFT1 RPL29 SELENOK SEMA3G SFMBT1 SPCS1 STAB1 STIMATE TKT TLR9 TNNC1 TWF2 UQCC5 WDR82

Column: 12015_2025_10896_MOESM2_ESM.pdf-81-LRTM1; 12015_2025_10896_MOESM2_ESM.pdf-530-ENSG00000144771
Genes (47): ABHD6 ACOX2 ADAMTS9 APPL1 ARF4 ARHGEF3 ASB14 ATXN7 C3orf49 CADPS CCDC66 CEP15 CFAP20DC DENND6A DNAH12 DNASE1L3 ERC2 FAM107A FAM3D FEZF2 FHIT FLNB HESX1 HTD2 IL17RD KBTBD8 KCTD6 LRIG1 MAGI1 PDE12 PDHB PRICKLE2 PSMD6 PTPRG PXK RPP14 SLC25A26 SLMAP SNTN SPATA12 SUCLG2 SYNPR TAFA1 TAFA4 TASOR THOC7 WNT5A

Column: 12015_2025_10896_MOESM2_ESM.pdf-82-EOGT
Genes (43): ARL13B ARL6 ARL6IP5 C3orf38 CADM2 CGGBP1 CHMP2B CNTN3 CRYBG3 CSNK2A2IP DHFR2 EBLN2 EIF4E3 EPHA3 EPHA6 FOXP1 FRG2C FRMD4B GABRR3 GBE1 GPR27 GXYLT2 HTR1F LMOD3 MDFIC2 MITF NSUN3 PDZRN3 POU1F1 PPP4R2 PROK2 PROS1 RIOX2 ROBO1 ROBO2 RYBP SHQ1 STX19 TMF1 UBA3 VGLL3 ZNF654 ZNF717

Column: 12015_2025_10896_MOESM2_ESM.pdf-83-OR5AC2
Genes (44): ABI3BP ADGRG7 ALCAM BBX CBLB CCDC54 CD47 CEP97 CIP2A CLDND1 CMSS1 COL8A1 CPOX DCBLD2 FILIP1L GPR15 HHLA2 IFT57 IMPG2 LNP1 MYH15 NFKBIZ NIT2 NXPE3 OR5H1 OR5H14 OR5H15 OR5H2 OR5H6 OR5K1 OR5K2 OR5K3 OR5K4 PCNP RPL24 SENP7 ST3GAL6 TBC1D23 TFG TMEM45A TOMM70 TRMT10C ZBTB11 ZPLD1

Column: 12015_2025_10896_MOESM2_ESM.pdf-84-DZIP3; 12015_2025_10896_MOESM2_ESM.pdf-533-ENSG00000198919
Genes (45): ABHD10 ATG3 ATP6V1A BOC BTLA C3orf52 C3orf85 CCDC191 CCDC80 CD200 CD200R1 CD200R1L CD96 CFAP44 DPPA2 DPPA4 DRD3 GAP43 GCSAM GRAMD1C GTPBP8 GUCA1C IGSF11 LSAMP MORC1 NAA50 NECTIN3 PHLDB2 PLCXD2 QTRT2 RETNLB RMP64 SIDT1 SLC35A5 SLC9C1 SPICE1 TAGLN3 TIGIT TMPRSS7 TRAT1 USF3 ZBED2 ZBTB20 ZDHHC23 ZNF80

Column: 12015_2025_10896_MOESM2_ESM.pdf-85-TEX55; 12015_2025_10896_MOESM2_ESM.pdf-534-ENSG00000163424
Genes (45): ADPRH ARGFX ARHGAP31 B4GALT4 CASR CD80 CD86 CFAP91 COX17 CSTA DTX3L EAF2 FAM162A FBXO40 FSTL1 GOLGB1 GPR156 GSK3B GTF2E1 HCLS1 HGD HSPBAP1 ILDR1 IQCB1 KPNA1 LRRC58 MIX23 NDUFB4 NR1I2 PARP14 PARP15 PARP9 PLA1A POGLUT1 POLQ POPDC2 RABL3 SEMA5B SLC15A2 SLC49A4 STXBP5L TIMMDC1 TMEM39A UPK1B WDR5B

Column: 12015_2025_10896_MOESM2_ESM.pdf-86-PDIA5; 12015_2025_10896_MOESM2_ESM.pdf-535-ENSG00000065485
Genes (44): ABTB1 ACAD9 ADCY5 ALDH1L1 C3orf22 CCDC14 CFAP100 CFAP92 CHCHD6 CHST13 DNAJB8 EEFSEC GATA2 HACD2 HEG1 ITGB5 KALRN KBTBD12 KLF15 MCM2 MGLL MUC13 MYLK OSBPL11 PLXNA1 PODXL2 PRR20G PRR23E RAB7A ROPN1 ROPN1B RPN1 RUVBL1 SEC22A SEC61A1 SLC12A8 SLC41A3 SNX4 TPRA1 TXNRD3 UMPS UROC1 ZNF148 ZXDC

Column: 12015_2025_10896_MOESM2_ESM.pdf-87-gene_ENSG000; 12015_2025_10896_MOESM2_ESM.pdf-536-ENSG00000279507
Genes (45): ACAD11 ACKR4 ACP3 ALG1L2 AMOTL2 ANAPC13 ASTE1 ATP2C1 BFSP2 CDV3 CEP63 CNBP COL6A5 COL6A6 COPG1 CPNE4 DNAJC13 EFCAB12 EFCC1 GP9 H1-10 H1-8 HMCES IFT122 ISY1 ISY1-RAB43 MBD4 MRPL3 NEK11 NPHP3 NUDT16 PIK3R4 PLXND1 RAB43 RAB6B RHO RYK SLCO2A1 SRPRB TF TMCC1 TMEM108 TOPBP1 TRH UBA5

Column: 12015_2025_10896_MOESM2_ESM.pdf-88-KY; 12015_2025_10896_MOESM2_ESM.pdf-537-ENSG00000174611
Genes (44): A4GNT ARMC8 ATP1B3 ATR CEP70 CLDN18 CLSTN2 COPB2 DBR1 DZIP1L EPHB1 ESYT3 FAIM FOXL2 FOXL2NB GK5 GRK7 IL20RB MRAS MRPS22 MSL2 NCK1 NME9 NMNAT3 PCCB PIK3CB PPP2R3A PRR23A PRR23B PRR23C PXYLP1 RASA2 RBP1 RBP2 RNF7 SLC25A36 SLC35G2 SOX14 SPSB4 STAG1 TFDP2 TRIM42 XRN1 ZBTB38

Column: 12015_2025_10896_MOESM2_ESM.pdf-89-PLS1; 12015_2025_10896_MOESM2_ESM.pdf-538-ENSG00000120756
Genes (44): AGTR1 ANKUB1 CHST2 CLRN1 COMMD2 CP CPA3 CPB1 DIPK2A EIF2A ERICH6 GPR171 GPR87 GYG1 HLTF HPS3 IGSF10 MED12L MINDY4B P2RY12 P2RY13 P2RY14 PAQR9 PCOLCE2 PFN2 PLOD2 PLSCR1 PLSCR2 PLSCR4 PLSCR5 RNF13 SELENOT SERP1 SIAH2 SLC9A9 TM4SF1 TM4SF18 TM4SF4 TRPC1 TSC22D2 U2SURP WWTR1 ZIC1 ZIC4

Column: 12015_2025_10896_MOESM2_ESM.pdf-90-AADACL2; 12015_2025_10896_MOESM2_ESM.pdf-539-ENSG00000197953
Genes (43): AADAC ARHGEF26 ARL14 B3GALNT1 C3orf80 CCNL1 DHX36 GFM1 GMPS GPR149 IFT80 IL12A IQCJ IQCJ-SCHIP1 KCNAB1 KPNA4 LEKR1 LXN MBNL1 MFSD1 MISO1 MLF1 MME NMD3 OTOL1 P2RY1 PLCH1 PPM1L PTX3 RAP2B RARRES1 RSRC1 SCHIP1 SHOX2 SLC33A1 SMC4 SPTSSB SSR3 STRIT1 SUCNR1 TIPARP TRIM59 VEPH1

Column: 12015_2025_10896_MOESM2_ESM.pdf-91-SI; 12015_2025_10896_MOESM2_ESM.pdf-540-ENSG00000090402
Genes (43): ACTRT3 BCHE CLDN11 ECT2 EIF5A2 FNDC3B GHSR GOLIM4 GPR160 KCNMB2 KCNMB3 LRRC31 LRRC34 LRRIQ4 MECOM MFN1 MYNN NAALADL2 NCEH1 NLGN1 PDCD10 PHC3 PIK3CA PLD1 PRKCI RPL22L1 SAMD7 SEC62 SERPINI1 SERPINI2 SKIL SLC2A2 SLC7A14 SLITRK3 SPATA16 TBL1XR1 TMEM212 TNFSF10 TNIK WDR49 ZBBX ZMAT3 ZNF639

Column: 12015_2025_10896_MOESM2_ESM.pdf-92-GNB4
Genes (44): ABCC5 ABCF3 ACTL6A ALG3 AP2M1 ATP11B B3GNT5 CAMK2N2 CCDC39 CHRD CLCN2 DCUN1D1 DNAJC19 DVL3 ECE2 EEF1AKMT4 EIF2B5 EIF4G1 EPHB3 FAM131A FXR1 HTR3C HTR3D HTR3E KLHL24 KLHL6 LAMP3 MAGEF1 MAP6D1 MCCC1 MCF2L2 MRPL47 NDUFB5 PARL PEX5L POLR2H PSMD2 SOX2 THPO TTC14 USP13 VPS8 VWA5B2 YEATS2

Column: 12015_2025_10896_MOESM2_ESM.pdf-93-C3orf70; 12015_2025_10896_MOESM2_ESM.pdf-542-ENSG00000187068
Genes (44): ADIPOQ AHSG ATP13A5 BCL6 CCDC50 CLDN1 CLDN16 CRYGS DGKG DNAJB11 EHHADH EIF4A2 ETV5 FETUB FGF12 GMNC HRG IGF2BP2 IL1RAP KNG1 LIPH LPP MAP3K13 MASP1 MB21D2 OSTN P3H2 PLAAT1 PYDC2 RFC4 RPL39L RTP1 RTP2 RTP4 SENP2 SST ST6GAL1 TBCCD1 TMEM207 TMEM41A TP63 TPRG1 TRA2B UTS2B

Column: 12015_2025_10896_MOESM2_ESM.pdf-94-ATP13A4; 12015_2025_10896_MOESM2_ESM.pdf-543-ENSG00000127249
Genes (44): ACAP2 APOD ATP13A3 BDH1 CEP19 CPN2 DLG1 DRC9 DYNLT2B FAM43A FBXO45 FYTTD1 GP5 HES1 LMLN LRCH3 LRRC15 LSG1 MELTF MUC20 MUC4 NCBP2 NCBP2AS2 NRROS OPA1 PAK2 PCYT1A PIGX PIGZ PPP1R2 RNF168 RPL35A RUBCN SENP5 SLC51A SMCO1 TFRC TM4SF19 TMEM44 TNK2 UBXN7 WDR53 XXYLT1 ZDHHC19

Column: 12015_2025_10896_MOESM2_ESM.pdf-95-ZNF595; 12015_2025_10896_MOESM2_ESM.pdf-544-ENSG00000272602
Genes (45): ADD1 ASPNAT ATP5ME CFAP99 CPLX1 CTBP1 DGKQ FAM193A FAM53A FGFR3 FGFRL1 GAK HAUS3 IDUA LETM1 MAEA MXD4 MYL5 NELFA NICOL1 NKX1-1 NSD2 PCGF3 PDE6B PIGG POLN RNF212 RNF4 SH3BP2 SLBP SLC26A1 SLC49A3 SLC75A1 SPON2 TACC3 TMEM129 TMEM175 TMEM271 TNIP2 UVSSA ZFYVE28 ZNF141 ZNF718 ZNF721 ZNF732

Column: 12015_2025_10896_MOESM2_ESM.pdf-96-NOP14
Genes (43): ABLIM2 ACOX3 ADRA2C AFAP1 BLOC1S4 C4orf50 CFAP184 CRMP1 CYTL1 DOK7 EVC EVC2 GRK4 GRPEL1 HGFAC HTRA3 HTT JAKMIP1 KIAA0232 LRPAP1 LYAR MAN2B2 MRFAP1 MRFAP1L1 MRFAP1L2 MSANTD1 MSX1 NSG1 OTOP1 PPP2R2C PSAPL1 RGS12 S100P SH3TC1 SORCS2 STK32B STX18 TADA2B TBC1D14 TMEM128 TRMT44 WFS1 ZBTB49

Column: 12015_2025_10896_MOESM2_ESM.pdf-97-GPR78
Genes (47): BOD1L1 BST1 C1QTNF7 CC2D2A CD38 CLNK CLRN2 CPEB2 CPZ DEFB131A DRD5 FAM90A26 FBXL5 FGFBP1 FGFBP2 HMX1 HS3ST1 LDB2 NKX3-2 PROM1 QDPR RAB28 SLC2A9 TAPT1 USP17L10 USP17L11 USP17L12 USP17L13 USP17L15 USP17L17 USP17L18 USP17L19 USP17L20 USP17L21 USP17L22 USP17L23 USP17L24 USP17L25 USP17L26 USP17L27 USP17L28 USP17L29 USP17L30 USP17L5 WDR1 ZBED11 ZNF518B

Column: 12015_2025_10896_MOESM2_ESM.pdf-98-LAP3; 12015_2025_10896_MOESM2_ESM.pdf-547-ENSG00000002549
Genes (43): ADGRA3 ANAPC4 ARAP2 CCDC149 CCKAR DCAF16 DHX15 DTHD1 FAM114A1 FAM184B GBA3 KCNIP4 KLF3 KLHL5 LCORL LGI2 MED28 NCAPG NWD2 PACRGL PCDH7 PGCKA1 PGM2 PI4K2B PPARGC1A PTTG2 RBPJ RELL1 SEL1L3 SEPSECS SLC34A2 SLIT2 SMIM20 SOD3 STIM2 TBC1D1 TBC1D19 TLR1 TLR10 TLR6 TMEM156 WDR19 ZCCHC4

Column: 12015_2025_10896_MOESM2_ESM.pdf-99-RFC1; 12015_2025_10896_MOESM2_ESM.pdf-548-ENSG00000035928
Genes (46): APBB2 ATP10D ATP8A1 BEND4 CHRNA9 CNGA1 COMMD8 CORIN COX7B2 DCAF4L1 FRYL GABRA2 GABRA4 GABRB1 GABRG1 GNPDA2 GRXCR1 GUF1 KCTD8 KLB LIAS LIMCH1 N4BP2 NFXL1 NIPAL1 NSUN7 OCIAD1 OCIAD2 PDS5A PHOX2B RBM47 RHOH RPL9 SHISA3 SLAIN2 SLC10A4 SLC30A9 SMIM14 TEC TMEM33 TXK UBE2K UCHL1 UGDH YIPF7 ZAR1

Column: 12015_2025_10896_MOESM2_ESM.pdf-100-CWH43; 12015_2025_10896_MOESM2_ESM.pdf-549-ENSG00000109182
Genes (42): AASDH ADGRL3 ARL9 CENPC CEP135 CHIC2 CLOCK CRACD DCUN1D4 EPHA5 ERVMER34-1 EXOC1 EXOC1L FIP1L1 GSX2 HOPX IGFBP7 KDR KIT LNX1 LRRC66 NMU NOA1 PAICS PDCL2 PDGFRA POLR2B PPAT RASL11B REST SCFD2 SGCB SPATA18 SPINK2 SPMAP2L SRD5A3 SRP72 STAP1 TECRL TMEM165 UBA6 USP46

Column: 12015_2025_10896_MOESM2_ESM.pdf-101-GNRHR; 12015_2025_10896_MOESM2_ESM.pdf-550-ENSG00000109163
Genes (46): ADAMTS3 AMBN AMTN CABS1 COX18 CSN1S1 CSN2 CSN3 DCK ENAM FDCSP GC GRSF1 HTN1 HTN3 JCHAIN MOB1B MUC7 NPFFR2 ODAM OPRPN PRR27 RUFY3 SLC4A4 SMR3A SMR3B STATH SULT1B1 SULT1E1 TMPRSS11A TMPRSS11B TMPRSS11D TMPRSS11E TMPRSS11F UGT2A1 UGT2A2 UGT2A3 UGT2B10 UGT2B11 UGT2B15 UGT2B17 UGT2B28 UGT2B4 UGT2B7 UTP3 YTHDC1

Column: 12015_2025_10896_MOESM2_ESM.pdf-102-ANKRD17
Genes (45): AFM AFP ALB AREG ART3 BTC CCDC158 CCNG2 CCNI CDKL2 CNOT6L CXCL1 CXCL10 CXCL11 CXCL13 CXCL2 CXCL3 CXCL5 CXCL6 CXCL8 CXCL9 EPGN EREG FAM47E G3BP2 MRPL1 MTHFD2L NAAA NUP54 ODAPH PARM1 PF4 PF4V1 PPBP PPEF2 RASSF6 RCHY1 SCARB2 SDAD1 SEPTIN11 SHROOM3 SOWAHB STBD1 THAP6 USO1

Column: 12015_2025_10896_MOESM2_ESM.pdf-103-FRAS1
Genes (45): ABRAXAS1 AFF1 ANTXR2 ANXA3 ARHGAP24 BMP2K BMP3 CDS1 CFAP299 COPS4 COQ2 DMP1 DSPP ENOPH1 FGF5 GK2 GPAT3 HELQ HNRNPD HNRNPDL HPSE HSD17B11 HSD17B13 IBSP KLHL8 LIN54 MAPK10 MRPS18C NAA11 NKX6-1 NUDT9 PAQR3 PLAC8 PRDM8 PRKG2 PTPN13 RASGEF1B SCD5 SCPPPQ1 SEC31A SLC10A6 SPARCL1 THAP9 TMEM150C WDFY3

Column: 12015_2025_10896_MOESM2_ESM.pdf-104-MEPE
Genes (42): ABCG2 ADH1A ADH1B ADH1C ADH4 ADH5 ADH6 ADH7 ATOH1 BMPR1B C4orf17 C4orf54 CCSER1 DAPP1 DNAJB14 EIF4E FAM13A GPRIN3 GRID2 HERC5 HERC6 HPGDS LAMTOR3 METAP1 MMRN1 MTTP NAP1L5 PDHA2 PDLIM5 PIGY PKD2 PPM1K PYURF RAP1GDS1 SMARCAD1 SNCA SPP1 STPG2 TIGD2 TRMT10A TSPAN5 UNC5C

Column: 12015_2025_10896_MOESM2_ESM.pdf-105-gene_ENSG000; 12015_2025_10896_MOESM2_ESM.pdf-554-ENSG00000279098
Genes (46): AIMP1 ARHGEF38 BANK1 BDH2 CASP6 CENPE CFI CISD2 COL25A1 CXXC4 CYP2U1 DDIT4L DKK2 EGF ELOVL6 EMCN ENPEP ETNPPL GAR1 GIMD1 GSTCD H2AZ1 HADH INTS12 LEF1 LRIT3 MANBA MCUB NFKB1 NPNT OSTC PAPSS1 PLA2G12A PPA2 PPP3CA RPL34 RRH SEC24B SGMS2 SLC39A8 SLC9B1 SLC9B2 TACR3 TBCK TET2 UBE2D3

Column: 12015_2025_10896_MOESM2_ESM.pdf-106-PITX2; 12015_2025_10896_MOESM2_ESM.pdf-555-ENSG00000164093
Genes (47): ADAD1 AFG2A ALPK1 ANK2 ANKRD50 ANXA5 AP1AR ARLN ARSJ BBS12 BBS7 BLTP1 CAMK2D CCNA2 EXOSC9 FABP2 FAM241A FAT4 FGF2 IL2 IL21 INTU LARP7 MAD2L1 METTL14 MYOZ2 NDNF NDST3 NDST4 NEUROG2 NUDT6 PDE5A PRDM5 PRSS12 QRFPR SEC24D SLC25A31 SMIM43 SPRY1 SYNPO2 TIFA TNIP3 TRAM1L1 TRPC3 UGT8 USP53 ZGRF1

Column: 12015_2025_10896_MOESM2_ESM.pdf-107-HSPA4L; 12015_2025_10896_MOESM2_ESM.pdf-556-ENSG00000164070
Genes (42): ABCE1 ABHD18 ANAPC10 C4orf33 CLGN ELF2 ELMOD2 FREM3 GAB1 GYPA GYPB GYPE HHIP IL15 INPP4B JADE1 LARP1B MAML3 MFSD8 MGARP MGAT4D MGST2 NAA15 NDUFC1 NOAZFP NOCT OTUD4 PABPC4L PCDH10 PCDH18 PGRMC2 PLK4 RAB33B RNF150 SCLT1 SCOC SETD7 SLC7A11 SMARCA5 TBC1D9 UCP1 USP38

Column: 12015_2025_10896_MOESM2_ESM.pdf-108-gene_ENSG000; 12015_2025_10896_MOESM2_ESM.pdf-557-ENSG00000278943
Genes (41): ARFIP1 ARHGAP10 C4orf51 DCHS2 DCLK2 EDNRA FBXW7 FGA FGB FGG FHDC1 FHIP1A GATB IQCM LRAT LRBA LSM6 MAB21L2 MMAA MND1 NR3C2 PLRG1 POU4F2 PRMT9 PRSS48 RBM46 REELD1 RNF175 RPS3A SFRP2 SH3D19 SLC10A7 SMAD1 TIGD4 TLR2 TMEM131L TMEM154 TMEM184C TRIM2 TTC29 ZNF827

Column: 12015_2025_10896_MOESM2_ESM.pdf-109-NPY2R; 12015_2025_10896_MOESM2_ESM.pdf-558-ENSG00000185149
Genes (41): ANXA10 APELA ASIC5 C4orf46 CPE CTSO DDX60 DDX60L ETFDH FNIP2 FSTL5 GASK1B GK3 GLRB GRIA2 GUCY1A1 GUCY1B1 KLHL2 MAP9 MARCHF1 MSMO1 NAF1 NPY1R NPY5R PALLD PDGFC PPID RAPGEF2 RXFP1 SMIM31 SPMIP2 SPOCK3 TDO2 TKTL2 TLL1 TMA16 TMEM144 TMEM192 TRIM60 TRIM61 TRIM75

Column: 12015_2025_10896_MOESM2_ESM.pdf-110-gene_ENSG000; 12015_2025_10896_MOESM2_ESM.pdf-559-ENSG00000279384
Genes (45): AADAT ACSL1 ADAM29 AGA ASB5 CASP3 CBR4 CDKN2AIP CENPU CEP44 CFAP97 CLCN3 CLDN22 CLDN24 DCTD ENPP6 FBXO8 GALNT7 GALNTL6 GLRA3 GPM6A HAND2 HELT HMGB2 HPF1 HPGD ING2 IRF2 MFAP3L NEIL3 NEK1 PRIMPOL RWDD4 SAP30 SCRG1 SH3RF1 SLC25A4 SPATA4 SPCS3 STOX2 TENM3 TRAPPC11 VEGFC WDR17 WWC2

Column: 12015_2025_10896_MOESM2_ESM.pdf-111-SNX25; 12015_2025_10896_MOESM2_ESM.pdf-560-ENSG00000109762
Genes (40): AHRR ANKRD37 BRD9 CCDC110 CCDC127 CEP72 CFAP96 CLPTM1L CYP4V2 DUX4 EXOC3 F11 FAM149A FAT1 FRG1 FRG2 KLKB1 LRP2BP LRRC14B MTNR1A NKD2 PDCD6 PDLIM3 PLEKHG4B SDHA SLC12A7 SLC6A18 SLC6A19 SLC9A3 SORBS2 TERT TLR3 TPPP TRIML1 TRIML2 TRIP13 UFSP2 ZDHHC11 ZDHHC11B ZFP42

Column: 12015_2025_10896_MOESM2_ESM.pdf-112-SLC6A3; 12015_2025_10896_MOESM2_ESM.pdf-561-ENSG00000142319
Genes (24): ADAMTS16 ADCY2 ATPSCKMT CCT5 CFAP90 CMBL FASTKD3 ICE1 IRX1 IRX2 IRX4 LPCAT1 MARCHF6 MED10 MRPL36 MTRR NDUFS6 NSUN2 ROPN1L SEMA5A SRD5A1 TAS2R1 TENT4A UBE2QL1

Column: 12015_2025_10896_MOESM2_ESM.pdf-113-gene_ENSG000; 12015_2025_10896_MOESM2_ESM.pdf-562-ENSG00000279450
Genes (39): ANKH ANKRD33B BASP1 C5orf22 CDH10 CDH12 CDH18 CDH6 CDH9 CTNND2 DAP DNAH5 DROSHA FBXL7 GOLPH3 H3Y1 H3Y2 MARCHF11 MYO10 OTULIN OTULINL PDZD2 PRDM9 RETREG1 TAF11L10 TAF11L11 TAF11L12 TAF11L13 TAF11L14 TAF11L2 TAF11L3 TAF11L4 TAF11L5 TAF11L6 TAF11L7 TAF11L8 TAF11L9 TRIO ZNF622

Column: 12015_2025_10896_MOESM2_ESM.pdf-114-MTMR12; 12015_2025_10896_MOESM2_ESM.pdf-563-ENSG00000150712
Genes (42): ADAMTS12 AGXT2 AMACR BRIX1 C1QTNF3 C9 CAPSL CPLANE1 DAB2 DNAJC21 EGFLAM FYB1 GDNF IL7R LIFR LMBRD2 NADK2 NIPBL NPR3 NUP155 OSMR PRKAA1 PRLR PTGER4 RAD1 RAI14 RANBP3L RICTOR RPL37 RXFP3 SKP2 SLC1A3 SLC45A2 SPEF2 SUB1 TARS1 TTC23L TTC33 UGT3A1 UGT3A2 WDR70 ZFR

Column: 12015_2025_10896_MOESM2_ESM.pdf-115-CARD6; 12015_2025_10896_MOESM2_ESM.pdf-564-ENSG00000132357
Genes (43): ANXA2R ARL15 C5orf34 C6 C7 CCDC152 CCL28 CCNO CDC20B DHX29 EMB ESM1 FBXO4 FGF10 FST GHR GPX8 GZMA GZMK HCN1 HMGCS1 HSPB3 ISL1 ITGA1 ITGA2 MCIDAS MOCS2 MROH2B MRPS30 MTREX NDUFS4 NIM1K NNT OXCT1 PAIP1 PARP8 PELO PLCXD3 RIMOC1 SELENOP SNX18 TMEM267 ZBTB35

Column: 12015_2025_10896_MOESM2_ESM.pdf-116-PLPP1; 12015_2025_10896_MOESM2_ESM.pdf-565-ENSG00000067113
Genes (44): ACTBL2 ADAMTS6 ANKRD55 CD180 CENPK CWC27 DDX4 DEPDC1B DIMT1 ELOVL7 ERBIN ERCC8 GAPT GPBP1 HTR1A IL31RA IL6ST IPO11 KIF2A LRRC70 MAP3K1 MAST4 MIER3 NDUFAF2 NLN PDE4D PIK3R1 PLK2 PPWD1 RAB3C RGS7BP RNF180 SETD9 SGTB SHISAL2B SHLD3 SLC30A5 SLC38A9 SMIM15 SREK1 SREK1IP1 TRAPPC13 TRIM23 ZSWIM6

Column: 12015_2025_10896_MOESM2_ESM.pdf-117-CCNB1; 12015_2025_10896_MOESM2_ESM.pdf-566-ENSG00000134057
Genes (46): AK6 ANKDD1B ANKRA2 ANKRD31 ARHGEF28 BDP1 BTF3 CARTPT CCDC125 CDK7 CENPH CERT1 ENC1 FAM169A FCHO2 FOXD1 GCNT4 GFM2 GTF2H2 GTF2H2C HEXB HMGCR IQGAP2 KGD4 MAP1B MARVELD2 MCCC2 MRPS27 NAIP NSA2 OCLN POC5 POLK PTCD2 RAD17 SERF1A SERF1B SMN1 SMN2 SV2C TAF9 TMEM171 TMEM174 TNPO1 UTP15 ZNF366

Column: 12015_2025_10896_MOESM2_ESM.pdf-118-F2RL2
Genes (43): ACOT12 AGGF1 ANKRD34B AP3B1 ARSB ATG10 BHMT BHMT2 CKMT2 CMYA5 COX7C CRHBP DHFR DMGDH EDIL3 F2R F2RL1 FAM151B HAPLN1 HOMER1 JMY LHFPL2 MSH3 MTX3 OTP RASA1 RASGRF2 RPS23 S100Z SCAMP1 SERINC5 SPZ1 SSBP2 TBCA TENT2 THBS4 TMEM167A VCAN WDR41 XRCC4 ZBED3 ZCCHC9 ZFYVE16

Column: 12015_2025_10896_MOESM2_ESM.pdf-119-CCNH
Genes (45): ADGRV1 ARB2A ARRDC3 ARSK CAST CETN3 CHD1 EFNA5 ELL2 ERAP1 ERAP2 FAM174A FAM81B FBXL17 FER GIN1 GLRX GPR150 KIAA0825 LIX1 LNPEP LYSMD3 MACIR MBLAC2 MCTP1 MEF2C NR2F1 NUDT12 PAM PCSK1 PJA2 POLR3G POU5F2 PPIP5K2 RFESD RGMB RHOBTB3 RIOK2 SKIC3 SLCO4C1 SLCO6A1 SLF1 SPATA9 ST8SIA4 TMEM161B

Column: 12015_2025_10896_MOESM2_ESM.pdf-120-MAN2A1
Genes (44): AP3S1 APC ARL14EPL ATG12 CAMK4 CCDC112 CDO1 COMMD10 DCP2 DMXL1 DTWD2 EPB41L4A FAM170A FEM1C FTMT HSD17B4 KCNN2 LOX LVRN MCC NREP PGGT1B PPIC PRR16 REEP5 SEMA6A SLC25A46 SNCAIP SNX2 SNX24 SRFBP1 SRP19 STARD4 TICAM2 TMED7 TMEM232 TNFAIP8 TRIM36 TSLP TSSK1B WDR36 YTHDC2 ZNF474 ZNF475

Column: 12015_2025_10896_MOESM2_ESM.pdf-121-PRDM6; 12015_2025_10896_MOESM2_ESM.pdf-570-ENSG00000061455
Genes (39): ACSL6 ADAMTS19 ALDH7A1 C5orf63 CCDC192 CDC42SE2 CEP120 CHSY3 CSF2 CSNK1G3 CTXN3 FBN2 FNIP1 GRAMD2B HINT1 IL13 IL3 IL4 IL5 IRF1 ISOC1 LMNB1 LYRM7 MARCHF3 MEGF10 MEIKIN MINAR2 P4HA2 PDLIM4 PHAX PRRC1 RAD50 RAPGEF6 SLC12A2 SLC22A4 SLC22A5 SLC27A6 SPMIP10 ZNF608

Column: 12015_2025_10896_MOESM2_ESM.pdf-122-KIF3A; 12015_2025_10896_MOESM2_ESM.pdf-571-ENSG00000131437
Genes (39): AFF4 C5orf15 C5orf24 CAMLG CATSPER3 CCNI2 CDKL3 CXCL14 DCANP1 DDX46 FSTL4 GDF9 HSPA4 IL9 JADE2 LEAP2 LECT2 MACROH2A1 NEUROG1 PCBD2 PITX1 PPP2CA SAR1B SEC24A SEPTIN8 SHROOM1 SKP1 SLC25A48 SMAD5 SOWAHA TCF7 TGFBI TIFAB TXNDC15 UBE2B UQCRQ VDAC1 XTBD1 ZCCHC10

Column: 12015_2025_10896_MOESM2_ESM.pdf-123-SMIM32
Genes (43): ANKHD1 BRD8 CDC23 CDC25C CTNNA1 CXXC5 CYSTM1 DNAJC18 ECSCR EGR1 ETF1 FAM13B FAM53C GFRA3 HBEGF HNRNPA0 HSPA9 IGIP KDM3B KIF20A KLHL3 LRRTM2 MYOT MZB1 NME5 NRG2 PAIP2 PFDN1 PKD2L2 PROB1 PSD2 PURA REEP2 SIL1 SLC23A1 SLC4A9 SMIM33 SPATA24 SPOCK1 STING1 TRPC7 UBE2D2 WNT8A

Column: 12015_2025_10896_MOESM2_ESM.pdf-124-SRA1
Genes (45): APBB3 CD14 DND1 EIF4EBP3 HARS1 HARS2 IK NDUFA2 PCDHA1 PCDHA10 PCDHA11 PCDHA12 PCDHA13 PCDHA2 PCDHA3 PCDHA4 PCDHA5 PCDHA6 PCDHA7 PCDHA8 PCDHA9 PCDHAC1 PCDHAC2 PCDHB1 PCDHB10 PCDHB11 PCDHB12 PCDHB13 PCDHB14 PCDHB15 PCDHB16 PCDHB2 PCDHB3 PCDHB4 PCDHB5 PCDHB6 PCDHB7 PCDHB8 PCDHB9 SLC25A2 SLC35A4 TAF7 TMCO6 WDR55 ZMAT2

Column: 12015_2025_10896_MOESM2_ESM.pdf-125-PCDHGA1; 12015_2025_10896_MOESM2_ESM.pdf-574-ENSG00000204956
Genes (43): ARAP3 ARHGAP26 DELE1 DIAPH1 FCHSD1 FGF1 GNPDA1 GRXCR2 HDAC3 HMHB1 KCTD16 NDFIP1 NR3C1 PCDH1 PCDH12 PCDHGA10 PCDHGA11 PCDHGA12 PCDHGA2 PCDHGA3 PCDHGA4 PCDHGA5 PCDHGA6 PCDHGA7 PCDHGA8 PCDHGA9 PCDHGB1 PCDHGB2 PCDHGB3 PCDHGB4 PCDHGB5 PCDHGB6 PCDHGB7 PCDHGC3 PCDHGC4 PCDHGC5 PLAC8L1 PRELID2 RELL2 RNF14 SH3RF2 SPRY4 YIPF5

Column: 12015_2025_10896_MOESM2_ESM.pdf-126-LARS1
Genes (46): ABLIM3 ADRB2 AFAP1L1 ARHGEF37 ARSI C5orf46 CAMK2A CD74 CDX1 CSF1R CSNK1A1 DPYSL3 FBXO38 GPR151 GRPEL2 HMGXB3 HTR4 IL17B JAKMIP2 MARCOL MYOZ3 NDST1 PCYOX1L PDE6A PDGFRB POU4F3 PPARGC1B PPP2R2B RBM27 RPS14 SCGB3A2 SH3TC2 SLC26A2 SLC6A7 SPINK1 SPINK13 SPINK14 SPINK5 SPINK6 SPINK7 SPINK9 STK32A SYNPO TCERG1 TCOF1 TIGD6

Column: 12015_2025_10896_MOESM2_ESM.pdf-127-RBM22; 12015_2025_10896_MOESM2_ESM.pdf-576-ENSG00000086589
Genes (46): ADAM19 ANXA6 ATOX1 C5orf52 CCDC69 CNOT8 CYFIP2 DCTN4 FAM114A2 FAT2 FAXDC2 FNDC9 G3BP1 GALNT10 GARIN3 GEMIN5 GLRA1 GM2A GPX3 GRIA1 HAND1 HAVCR1 HAVCR2 IRGM ITK KIF4B LARP1 LSM11 MED7 MFAP3 MRPL22 NIPAL4 NMUR2 PPP1R2B SAP30L SGCD SLC36A1 SLC36A2 SLC36A3 SMIM3 SOX30 SPARC THG1L TIMD4 TNIP1 ZNF300

Column: 12015_2025_10896_MOESM2_ESM.pdf-128-CLINT1; 12015_2025_10896_MOESM2_ESM.pdf-577-ENSG00000113282
Genes (44): ADRA1B ATP10B C1QTNF2 C5orf58 CCNG1 CCNJL DOCK2 EBF1 FABP6 FBLL1 FBXW11 FGF18 FOXI1 GABRA1 GABRA6 GABRB2 GABRG2 GABRP HMMR IL12B INSYN2B KCNIP1 KCNMB1 LCP2 MAT2B NPM1 NUDCD2 PANK3 PTTG1 PWWP2A RANBP17 RARS1 RNF145 SLIT3 SLU7 SMIM23 SPDL1 STK10 TENM2 TLX3 TTC1 UBLCP1 WWC1 ZBED8

Column: 12015_2025_10896_MOESM2_ESM.pdf-129-EFCAB9; 12015_2025_10896_MOESM2_ESM.pdf-578-ENSG00000214360
Genes (43): ARL10 ATP6V0E1 BNIP1 BOD1 C5orf47 CDHR2 CLTB CPEB4 CPLX2 CREBRF DRD1 DUSP1 EIF4E1B ERGIC1 FAF2 FGFR4 GPRIN1 HIGD2A HK3 HRH2 KIAA1191 MSX2 MXD3 NEURL1B NKX2-5 NOP16 NSD1 NSG2 PRELID1 RAB24 RNF44 RPL26L1 SFXN1 SH3PXD2B SIMC1 SNCB STC2 THOC3 TSPAN17 UBTD2 UIMC1 UNC5A ZNF346

Column: 12015_2025_10896_MOESM2_ESM.pdf-130-LMAN2; 12015_2025_10896_MOESM2_ESM.pdf-579-ENSG00000169223
Genes (42): ADAMTS2 B4GALT7 CANX CBY3 CLK4 COL23A1 DBN1 DDX41 DOK3 F12 FAM153A FAM193B GMCL2 GRK6 GRM6 HNRNPAB HNRNPH1 LTC4S MAML1 MGAT4B MRNIP MSANTD5 N4BP3 NHP2 PDLIM7 PFN3 PHYKPL PROP1 PRR7 RGS14 RMND5B RUFY1 SLC34A1 SQSTM1 TBC1D9B TMED9 ZFP2 ZNF354A ZNF354B ZNF354C ZNF454 ZNF879

Column: 12015_2025_10896_MOESM2_ESM.pdf-131-RNF130; 12015_2025_10896_MOESM2_ESM.pdf-580-ENSG00000113269
Genes (43): BPHL BTNL3 BTNL8 BTNL9 CNOT6 DUSP22 EXOC2 FAM217A FAM50B FLT4 FOXC1 FOXF2 FOXQ1 GFPT2 GMDS HUS1B IRF4 MAPK9 MGAT1 MYLK4 NQO2 OR2V1 OR2V2 OR2Y1 OR4F3 PRP4K PSMG4 PXDC1 RACK1 RASGEF1C RIPK1 SCGB3A1 SERPINB1 SERPINB6 SERPINB9 SLC22A23 TRIM41 TRIM52 TRIM7 TUBB2A TUBB2B WRNIP1 ZFP62

Column: 12015_2025_10896_MOESM2_ESM.pdf-132-ECI2
Genes (43): ADTRP BLOC1S5 BMP6 C6orf52 CAGE1 CDYL DSP EDN1 EEF1E1 ELOVL2 ERVFRD-1 F13A1 FARS2 GCM2 GCNT2 GFOD1 HIVEP1 LY86 LYRM4 MAK MCUR1 NEDD9 NOL7 NRN1 PAK1IP1 PHACTR1 PPP1R3G RANBP9 RIOK1 RPP40 RREB1 SIRT5 SLC35B3 SMIM13 SNRNP48 SSR1 SYCP2L TBC1D7 TFAP2A TMEM14B TMEM14C TMEM170B TXNDC5

Column: 12015_2025_10896_MOESM2_ESM.pdf-133-RNF182
Genes (43): ACOT13 ALDH5A1 ARMH2 ATXN1 C6orf62 CAP2 CARMIL1 CD83 CDKAL1 DCDC2 DEK DTNBP1 E2F3 FAM8A1 GMNN GMPR GPLD1 H2AC1 H2BC1 HDGFL1 ID4 JARID2 KDM1B KIAA0319 KIF13A MBOAT1 MRS2 MYLIP NHLRC1 NRSN1 NUP153 PRL RBM24 RIPOR2 RNF144B SCGN SLC17A1 SLC17A3 SLC17A4 SOX4 STMND1 TDP2 TPMT

Column: 12015_2025_10896_MOESM2_ESM.pdf-134-SLC17A2; 12015_2025_10896_MOESM2_ESM.pdf-583-ENSG00000112337
Genes (44): ABT1 BTN1A1 BTN2A1 BTN2A2 BTN3A1 BTN3A2 BTN3A3 H1-1 H1-2 H1-3 H1-4 H1-6 H2AC4 H2AC6 H2AC7 H2AC8 H2BC10 H2BC11 H2BC3 H2BC4 H2BC5 H2BC6 H2BC7 H2BC8 H2BC9 H3C1 H3C2 H3C3 H3C4 H3C6 H3C7 H3C8 H4C1 H4C2 H4C3 H4C4 H4C5 H4C6 H4C7 H4C8 HFE HMGN4 TRIM38 ZNF322

Column: 12015_2025_10896_MOESM2_ESM.pdf-135-H2AC11; 12015_2025_10896_MOESM2_ESM.pdf-584-ENSG00000196787
Genes (44): GPX5 GPX6 H1-5 H2AC12 H2AC13 H2AC14 H2AC15 H2AC16 H2AC17 H2BC12 H2BC13 H2BC14 H2BC15 H2BC17 H3C10 H3C11 H3C12 H4C11 H4C12 H4C13 H4C9 NKAPL OR2B2 OR2B6 OR2B8 OR2W1 PGBD1 POM121L2 PRSS16 SCAND3 TRIM27 ZKSCAN3 ZKSCAN4 ZKSCAN8 ZNF165 ZNF184 ZNF311 ZNF391 ZSCAN12 ZSCAN16 ZSCAN23 ZSCAN26 ZSCAN31 ZSCAN9

Column: 12015_2025_10896_MOESM2_ESM.pdf-136-OR2B3
Genes (46): ABCF1 ATAT1 C6orf136 DHX16 FLOT1 GABBR1 GNL1 HLA-A HLA-E HLA-F HLA-G MAS1L MDC1 MOG MRPS18B NRM OR10C1 OR11A1 OR12D1 OR12D2 OR12D3 OR14J1 OR2H1 OR2H2 OR2I1 OR2J1 OR2J2 OR2J3 OR5V1 POLR1H PPP1R10 PPP1R11 PPP1R18 PRR3 RNF39 RPP21 TRIM10 TRIM15 TRIM26 TRIM31 TRIM39 TRIM39-RPP21 TRIM40 TUBB UBD ZFP57

Column: 12015_2025_10896_MOESM2_ESM.pdf-137-IER3
Genes (42): ABHD16A AIF1 APOM ATP6V1G2 BAG6 C6orf15 C6orf47 CCHCR1 CDSN CSNK2B DDAH2 DDR1 DDX39B GPANK1 GTF2H4 HLA-B HLA-C LST1 LTA LTB LY6G5B LY6G5C LY6G6C LY6G6D LY6G6F MCCD1 MICA MICB MPIG6B MUC21 MUC22 MUCL3 NCR3 NFKBIL1 POU5F1 PRRC2A PSORS1C1 PSORS1C2 SFTA2 TCF19 TNF VARS2
